Paper: PMC2987840
Gene lists read by software from the paper's tables and supplementary files (Rummagene). Names were converted to human gene symbols, whatever the organism studied; row order is not kept.

Column: pcbi.1001001.s004.doc-0-Gene_Symbol
Caption: addition, splice variants and protein fragments are excluded. The 33 proteins are listed in **Table S1**  Bafetinib (INNO-406) drug target profile.(0.06 MB DOC)  Click here for additional data file
Genes (33): ABL1, ABL2, ADD1, ADD2, ADD3, CORO1C, DARS1, DBN1, DCD, DDR1, DHX9, DMTN, EWSR1, FLAD1, FLII, FUS, GFAP, HSD17B4, KARS1, LIMA1, LRRFIP2, LYN, MAP3K20, MAPK14, NQO2, PDE6D, PIP, PLEC, PPP1R9B, PTK2B, SPTA1, SPTAN1, SPTB
